Paper: PMC11390686
Gene lists read by software from the paper's tables and supplementary files (Rummagene). Names were converted to human gene symbols, whatever the organism studied; row order is not kept.

Column: fpubh-12-1395633.nxml-Table_5-CHCs; Data_Sheet_1.docx-1-CHCs
Genes (11): BBS9, C12orf57, C2, C3, C4A, C5, C6, C7, C9, PLAC8, SUPT20H
